Gene lists read by software from the paper's tables and supplementary files (Rummagene). Names were converted to human gene symbols, whatever the organism studied; row order is not kept.

Genes (5): CD44 ABCG2 ABCB5 PROM1 NGFR
Column: cancers-16-02861.nxml-Table_1-Markers

Paper: PMC11352669
